Gene lists read by software from the paper's tables and supplementary files (Rummagene). Names were converted to human gene symbols, whatever the organism studied; row order is not kept.

Genes (34): TRPM7, CCNO, TGFBR1, RRM2, MCL1, RAB2B, MACC1, NOB1, HMGB1, FOXM1, DNMT1, PTK2, YAP1, RRAGD, ATF2, SP1, VEGFA, ELK1, XIAP, TP53INP1, POU5F1, HLTF, PLK1, MTDH, HDAC6, IDO1, PIK3CD, HSDL2, RAC1, ATM, SRSF9, ORC1, BCL2, E2F1
Column: 12935_2025_Article_3786.nxml-Table_1-Target

Genes (23): ADCY9, TRAF6, SOX6, CYLD, SCAI, PTEN, RSU1, THBS2, PRKCD, BTG1, QKI, PLK2, FOXO3, AIFM1, STK11, SFRP4, TP53INP1, ST7L, STC1, RUNX3, DDI2, TRIM3, BRIP1
Column: 12935_2025_Article_3786.nxml-Table_2-Target

Genes (11): ATG4B, PDK1, PTEN, RNF113A, SOCS5, ATF2, RB1CC1, ATG12, STK11, THBS2, MDM4
Column: 12935_2025_Article_3786.nxml-Table_3-Target

Genes (6): CD164, UBE2C, GPX4, SIRT1, SLC7A11, ACSL4
Column: 12935_2025_Article_3786.nxml-Table_4-Target

Paper: PMC12008905
